Paper: PMC10156599
Gene lists read by software from the paper's tables and supplementary files (Rummagene). Names were converted to human gene symbols, whatever the organism studied; row order is not kept.

Column: 41563_2022_1431_MOESM27_ESM.xlsm-Fig_S2B-Unnamed_0; 41563_2022_1431_MOESM27_ESM.xlsm-Fig_S2H-Unnamed_0
Genes (9): IFI27, IFI44L, OASL, IFI6, RAB5A, IFIT3, ISG15, IFIT1, IFI44

Column: 41563_2022_1431_MOESM27_ESM.xlsm-Fig_S2_E-Unnamed_0
Genes (5): IFI27, IFIT1, ISG15, IFI6, IFI44L

Column: 41563_2022_1431_MOESM30_ESM.xlsx-Fig_6C-name
Genes (60): EGR1, POU5F1, SP2, SMC3, TP63, FLI1, SMAD4, RELA, SRF, NANOG, RUNX1, SIX5, USF2, PBX3, REST, YY1, ZBTB7A, AR, IRF8, NFYB, GABPA, SPI1, GATA2, TP53, KLF4, IRF1, NFE2L2, STAT3, SOX2, CREB1, UBTF, NFIC, SP1, E2F6, BRCA1, PPARD, ZMIZ1, EZH2, RAD21, MAX, VDR, NFYA, SALL4, NR2C2, NRF1, USF1, ZNF384, HNF4A, TCF3, PPARG, E2F1, TAF7, SUZ12, ELF1, RFX5, GATA1, RCOR1, IRF3, ZEB1, CTCF

Column: 41563_2022_1431_MOESM31_ESM.xlsx-Fig_8E-Unnamed_0
Genes (79): KYNU, TESC, APOD, VIT, DISP2, ARHGAP44, ATP8A2, PSCA, SHISA4, CEACAM6, RBPMS2, SELENBP1, VSTM2L, AMDHD1, BST2, THRSP, RPSA2, RASL11B, C1S, LAMP3, FAIM2, POU4F3, TNIP3, AFF2, SIM2, TF, CELF5, NFATC4, ULBP1, SKAP1, TMEM176B, PRSS21, CLIC6, SNCAIP, DPYSL4, PPARG, S100P, EFCC1, UGT2B28, SLC5A8, CFTR, SIX2, ALOX5, GPRIN3, DMBT1, TMEM176A, HOXB7, TSPAN1, TNNT1, BRSK1, LINGO1, WNT11, CAPS, IL16, NFE2L3, GATA2, SMIM1, ADAMTS19, SMC1B, PCDHGA11, TLR6, SHISA2, CXCL5, IGFBP3, DOK7, SOX7, BPIFB1, TAFA5, SEMA5B, SMIM31, SCAMP5, ADGRB1, GPC2, PMAIP1, TMC5, P3H3, SOX11, LIMCH1, NOVA1

Column: 41563_2022_1431_MOESM31_ESM.xlsx-Fig_8H-Gene
Genes (40): TRIM14, HSD17B1, IFITM1, MX1, HERC6, IFI27, SH3YL1, MCL1, IFI44L, GALC, RAP2C, IFI35, USP18, SLC6A15, OAS1, STAT1, HLA-G, CD59, ROBO1, CA2, THBS1, HLA-B, IFI44, OASL, IFIT1, BST2, DCN, ALDH3A1, TIMP3, IRF7, OAS3, ZNF273, PLSCR1, LY6E, IFIT3, CCNA1, CXCL1, LGALS3BP, LAMP3, SERPINB2

Column: 41563_2022_1431_MOESM31_ESM.xlsx-Fig_8I-name
Genes (68): CHD1, NRF1, FLI1, MYC, POU5F1, HNF4A, ELF1, SMAD4, ZEB1, IRF3, STAT3, TRIM28, GABPA, GATA2, NFYA, AR, USF1, SOX2, KLF4, EGR1, REST, NELFE, CEBPD, SIN3A, FOXA1, RUNX1, TCF3, SP1, PML, NFIC, E2F1, ZBTB33, GATA1, SPI1, NFE2L2, CTCF, UBTF, STAT5A, TAF1, BRCA1, SIX5, TCF7L2, ATF2, MAX, ZBTB7A, RAD21, E2F6, FOXA2, SP2, SALL4, BCLAF1, TP53, NANOG, MYOD1, PBX3, CREB1, YY1, TP63, RELA, CEBPB, ZMIZ1, SMC3, SUZ12, EZH2, TAF7, NFYB, FOXM1, PPARG

Column: 41563_2022_1431_MOESM25_ESM.xlsx-Fig_S1D-Unnamed_0; 41563_2022_1431_MOESM25_ESM.xlsx-Fig_S1D-Unnamed_9
Genes (159): TRIM21, IFNA14, SERPING1, PSME2, PARP9, BTG1, OGFR, OAS3, PLSCR1, HERC6, SP110, BATF2, LY6E, CASP4, CD274, CD69, IL6, IFNA7, IFNGR1, CD74, EIF2AK2, PARP14, C1R, IFNK, PSMB9, IDO1, CASP7, OASL, IFNA2, CNP, C1S, IFNA21, RIPK1, IFNA5, IFIH1, IFNB1, IFIT1, ST3GAL5, IL15RA, B2M, CXCL11, SAMHD1, CSF2RB, LAMP3, IL4R, IFNG, STAT1, PNP, IFNA10, CFH, IFITM1, NCOA7, IFNA1, APOL6, IRF1, ST8SIA4, PELI1, TRIM14, TDRD7, IFI27, STAT3, PSME1, IRF9, IFNAR1, SELL, STAT2, MYD88, MX1, IFNL1, HLA-G, IFNAR2, HLA-B, ZNFX1, CSF1, CDKN1A, IFNL2, IFNA13, IFITM2, ISG15, XAF1, HLA-A, IFNA6, XCL1, CCL2, ISOC1, LAP3, TAP1, IFI44L, CFB, WARS1, PARP12, IFNGR2, CCL5, HLA-C, IFI35, BPGM, LCP2, PSMB8, PTGS2, PML, BST2, TOR1B, LGALS3BP, TRIM25, DHX58, IFNLR1, OAS2, CMPK2, NUB1, SLAMF7, SAMD9, GCH1, IFIT2, TMT1B, PNPT1, IFNA17, GBP2, RIGI, CD40, IFIT3, HLA-DMA, IFNA8, MVP, NMI, DDX60, TNFAIP2, SOCS3, GMPR, IFNA16, UBE2L6, IFNL3, LYSMD2, TRIM5, SAMD9L, IFI44, SECTM1, IFNW1, RSAD2, CXCL10, IRF7, ICAM1, OAS1, MOV10, IFNA4, CMKLR1, ISG20, PTPN1, RTP4, IFI6, IFITM3, PROCR, TAPBP, UBA7, MX2, CASP8, TNFSF10, ADAR, USP18, NLRC5

Column: 41563_2022_1431_MOESM33_ESM.xlsx-Fig_10A-Gene
Genes (41): PLSCR1, CXCL10, STAT1, IFI35, IRF7, THBS1, IFI27, IFITM1, ROBO1, DCN, SERPINB2, LGALS3BP, IFIT3, CCNA1, RAP2C, CD59, HSD17B1, HLA-G, TIMP3, ZNF273, IFIT1, SLC6A15, OAS3, TRIM14, USP18, MX2, LY6E, CA2, SH3YL1, MX1, HLA-B, HERC6, CXCL1, IFI44L, MCL1, ALDH3A1, IFI44, LAMP3, OAS1, OASL, BST2
